Source: Rummagene, which extracts columns of genes from supplementary tables. Genes are given as human symbols even where the study used another organism, and not in the table's order.

Genes (110): A2M, ACBD5, AFP, AKR1A1, ALDH3A1, ALDOB, ALDOC, APOA1, APOA4, APOC2, APOC3, APOE, APOH, APOM, ARRB1, ATP1A4, C2, CALD1, CDH11, CDH13, CDH6, CFI, CHIA, CNMD, COL1A1, COL1A2, COL5A1, CTSV, CWF19L2, CXCL5, EHD3, EML2, F5, FHL1, GALK1, GC, GOLGA4, GOLM1, GPD1, GSN, GSTA2, GSTA3, HBA1, HGFAC, HPD, HPX, HYCC2, IGF2, IGFBP2, ITGB1, ITIH1, ITIH2, ITIH3, ITIH4, KATNA1, KIT, LCAT, LCP1, LMAN1, LTF, MACC1, MEGF10, MT1E, OIT3, PCDH17, PCOLCE, PGM1, PITX2, PKHD1L1, PLAA, PLAG1, PLEK, PLTP, PLVAP, PNPT1, POLR2A, POSTN, PPIE, PRKAR1A, PRPF8, PSAT1, PTGR1, PTPRM, PZP, RBP4, RCN3, RGN, RNF168, SAA4, SEMA7A, SERPINE1, SERPINE2, SERPING1, SHBG, SHPRH, SLC22A7, SMC1B, SNX5, SORCS1, SPARC, STMN1, TAGLN2, TG, TLK1, TMOD2, TRAP1, TTLL5, VTN, XPO1, ZNF608
Column: TCA-12-2601-s001.docx-0-name
Caption: on EVPs in dormant cancer cells. The differential proteins identified are listed in Table **S1**  Table S1. The upregulated EVP proteins (Dormancy vs.NC)Table S2. The upregulated EVP proteins (Reactivation vs. Dormancy)  Click here for additional data file

Genes (50): AGRN, AKR1C1, ANG, ANXA1, APP, C1R, C1S, C1orf226, C3, C5, CFH, CHGB, CHID1, CLSTN1, COCH, CP, CTSD, CTSL, CXCL5, EMG1, FCGBP, FN1, FXYD2, GGH, GLA, IGFBP3, IGFBP4, ITIH5, LAMC1, LGALS3BP, LGMN, LTBP3, MMP7, MUC5AC, MUC5B, NTS, NUMA1, PDGFD, PLAU, PSAP, SMOC1, SPP1, SRGN, SRPX, SRPX2, TGFB1, TGFB2, TIMP1, TSKU, VCAN
Column: TCA-12-2601-s001.docx-1-Gene_name

Paper: PMC8487815
